Paper: PMC6853288
Source: Rummagene, which extracts columns of genes from supplementary tables. Genes are given as human symbols even where the study used another organism, and not in the table's order.

Column: pone.0221288.s012.xlsx-Sheet_1-Unnamed_6
Caption: pathway mutations in 17% (n = 12 of 69) of these cases (S4 and **S5**)  Results of targeted exon sequencing in Validation Patient Cohort.(XLSX)  Click here for additional data file
Genes (262): XRCC1, ERCC2, SMARCA4, RAD52, MAP2K2, ARHGAP35, JAK3, CDH4, CUX1, NFE2L2, PIK3R1, RHBDF2, BCOR, FANCM, MDM4, TOPBP1, DIS3, U2AF1, BABAM1, AURKB, JAK2, IGF1R, ERCC4, HRAS, CASP8, MAP2K1, KAT6B, KMT2D, FLT3, XRCC5, SDHC, TSC1, CCNE1, BRIP1, KDM6A, PMS1, RAD51, PPM1D, POLE, SS18, NSD2, MED12, DNMT3A, POLH, AXIN2, AXL, FANCD2, ESR1, CARD11, RAD50, ERCC5, CDC73, PBRM1, H3-3A, TET2, ZNF217, CIITA, FGFR2, BRAF, MPL, ROS1, ERCC3, FBXW7, GLI3, AKT3, BCL11B, CYLD, WRN, RUNX1, MYB, ERCC6, FAT1, OGG1, FGFR1, GATA3, EGLN1, TSHR, ETV1, BABAM2, JAZF1, NSD1, BLM, FAH, RAD54B, CBLB, MCL1, HABP2, CCND3, SETBP1, CDKN2A, UROD, ETV5, FAAP20, TFE3, SMARCE1, TCF3, POLB, PAXIP1, FANCB, KAT6A, TP53, KLF4, TSC2, MAP3K1, CIC, ITK, PRKDC, RAD21, NOTCH2, FGFR3, TDG, POLD1, TNFAIP3, GATA2, CHEK1, RPTOR, ATR, EXT1, BRCA1, NOTCH1, ID3, FGFR4, GEN1, SMAD4, MYC, IDH2, NRAS, FAN1, NEIL3, RB1, NFKBIA, ALK, KDM5A, FLT1, RICTOR, PTK2B, XRCC4, CHEK2, UIMC1, STAG2, LIG4, PRKN, PALB2, EED, PDGFRB, GBA1, USP8, NFKBIZ, TMPRSS2, RHOT1, SF3B1, STAT6, VEGFA, ZNRF3, PRF1, KLF2, BCL2, NSD3, TMEM127, WT1, ATRX, MUS81, CDH1, CDKN1B, RINT1, JAK1, USP28, KCNQ1, SDHA, POLQ, RNF43, GLI2, CBFA2T3, PTPN11, ABCB11, CTCF, NOTCH3, GALNT12, BRCA2, CD274, RIF1, KMT2A, SETD2, SH2B3, BCL6, TRAF7, ARID1A, CTNNA1, SLX4, HMBS, KDM6B, RECQL4, AURKA, SLC25A13, MECOM, FANCA, RAF1, PHF6, RBBP8, BARD1, RET, KRAS, FANCC, NBN, RASA1, CRLF2, FAAP100, TET1, HNF1A, ARID1B, PTCH1, EWSR1, MTA1, DDR2, ASXL1, COL7A1, AKT1, NEIL2, LEF1, NRG1, ARHGEF12, ERBB3, CBL, TLX3, PDGFRA, PPARG, ATM, GNAS, TAL2, EME1, MGA, PMS2, APC, BRD3, DOCK8, EP300, HOXB13, ERBB2, PRDM1, FANCF, MITF, IKZF1, KIT, BCL2L12, IL7R, ETV6, MSH6, AKT2, PTEN, TRIM37, ERBB4, BCORL1, EZH2, DIS3L2, SUZ12, EGFR, PTPN14, CANX, NECTIN4, PIK3C2B, DICER1, TRAF3

Column: pone.0221288.s008.xlsx-Sheet_1-S1_Table_Genes_whose_protein-coding_exons_were_sequenced_in_each_targeted_exon_sequencing_cohort
Caption: Targeted exon sequencing for all protein-coding exons of the genes listed in **S1 Table**  Genes sequenced by targeted exon sequencing.(XLSX)  Click here for additional data file
Genes (274): ERBB4, NOTCH2, NF2, MYBL1, DNMT3A, SF1, CDK6, SDHC, MECOM, CTNNB1, BRCA2, STAT3, MAP3K1, GNAS, FANCA, MEF2B, BCL6, MITF, JAK3, DICER1, RET, IDH1, XPC, HRAS, SOCS1, SUFU, GPC3, BCORL1, AKT2, SMO, NTRK3, FLT4, CYLD, CEBPA, CDKN1C, ZNF708, CDK2, BRD4, CCND2, SF3B1, JAK2, MDM4, ETV4, BRIP1, RHPN2, AURKB, CDH1, U2AF1, TCF7L1, STAG1, CDKN2B, AKT1, ZRSR2, SDHD, CD274, ARAF, IGF1R, SUZ12, PHF6, MET, SMAD2, ETV5, ERCC2, CRTC1, FGFR3, STAT6, GATA3, ETV1, CUX1, CDC73, CCNE1, SRSF2, KIT, CRLF2, NTRK2, NBN, BCOR, FANCG, SETD2, FANCD2, CDK9, FANCE, PRPF8, TSC2, CD79B, MUTYH, APC, BCL2, EP300, SMC3, EPHA3, PRF1, SOX2, ASXL1, NFKBIZ, GNA11, SETBP1, STK11, CARD11, PSMD13, NPM1, NKX2-1, XPO1, FKBP9, FH, IKZF3, EPHA7, FLT1, MSH2, PTEN, AKT3, MTOR, ARID1A, VHL, COP1, CBL, EGFR, BCL2L1, BAP1, FANCC, RPL26, H3-3A, KDM6B, NOTCH1, EWSR1, ARID2, FGFR2, DIS3, SMARCA4, NF1, FANCF, FAS, CREBBP, CRTC2, KDM6A, DDR2, CRKL, KRAS, MYC, ROS1, CCND1, AXL, MCL1, CDK5, CDKN1B, KDR, LMO1, PDGFRA, PRAME, EZH2, ID3, EXT2, RB1, MDM2, SBDS, TSC1, GATA6, GNAQ, PTPN11, PMS1, PRKDC, SDHAF2, CHEK2, ARID1B, ESR1, PRKCI, CIITA, REL, BRCA1, XPA, ERCC3, BLM, WT1, TERT, MYCN, GLI2, IDH2, MAP2K4, SMARCB1, SMC1A, IKZF1, PIK3CA, PNRC1, BRAF, SRC, NFKBIA, PDGFRB, ERBB3, MYCL, AURKA, LMO3, STAG2, ERCC5, RBL2, SMAD4, RUNX1, PALB2, AR, SDHB, ABL1, PIM1, ATRX, TET2, NFE2L2, CBLB, GLI1, PRKAR1A, MPL, PRKCZ, PIK3R1, NRAS, B2M, MSH6, TP53, WRN, GSTM5, CDKN2C, RAF1, PRKN, RARA, PMS2, BCL2L12, PRDM1, MAP2K1, ETV6, PIK3C2B, MEN1, ALK, ALOX12B, CCND3, RAD21, MAPK1, FLCN, PRPF40B, CDK1, CDK4, NTRK1, FGFR1, CDKN2A, FGFR4, ZNF217, ERBB2, PAX5, KMT2A, EXT1, CD58, SYK, GLI3, PTK2, SOX9, TENT5C, ERCC4, PTCH1, BUB1B, TNFAIP3, DDB2, TCF3, BMPR1A, FBXW7, SH2B3, HNF1A, PHOX2B, ATM, LMO2, MYB, MYD88, PDCD1LG2, DMD, FLT3, EPHA5, GATA4, TCF7L2, MLH1, CDKN1A

Column: pone.0221288.s008.xlsx-Sheet_1-Unnamed_1
Caption: Targeted exon sequencing for all protein-coding exons of the genes listed in **S1 Table**  Genes sequenced by targeted exon sequencing.(XLSX)  Click here for additional data file
Genes (445): CEBPA, RECQL4, RB1, HNF1A, GATA4, CDKN2B, BCL6, MTAP, MAPK1, ERCC6, MYB, GEN1, AKT1, TDG, PTCH2, MED12, SMARCE1, LMO1, MGA, KRAS, KDM6A, BRAF, KDM5A, MAP3K1, CDK8, SLX1A, ACVR1, UIMC1, PAXIP1, SDHB, PTK2B, NTRK2, IGF2, CDH1, PIM1, ERCC4, TMEM127, IDH2, PML, RHOA, NOTCH1, PRSS1, NEIL1, FLT1, GPC3, SLC34A2, KAT6A, SDHA, ELANE, WAS, FANCE, YAP1, ABCB11, ATRX, ATR, SMO, BMPR1A, MAX, BLM, ETV1, PALB2, CD79B, CRLF2, MAP2K2, IKZF1, ZNRF3, ETV5, CHEK2, MTOR, TCF7L2, USP28, TRAF7, RPTOR, POLE, RICTOR, JAK2, EXO1, AURKB, FH, HRAS, PNKP, MYCL, MAFB, RHOT1, GREM1, RAD51C, TMPRSS2, HABP2, WRN, FANCG, GNAQ, POLD1, MECOM, ARID2, RAD21, EWSR1, FGFR4, ARAF, MLH3, LEF1, RBBP8, SOS1, PAX5, BCL2, GATA3, H3-3B, XRCC6, CRTC1, SERPINA1, ID4, SETBP1, PHF6, DIS3, TP53BP1, ERCC3, PRKAR1A, NT5C2, MAP2K1, SMARCA4, CHEK1, ATM, RUNX1T1, BRCA1, BCOR, RNF43, SLX4, RET, NECTIN4, KEAP1, DDR2, CDKN1A, BCL2L1, GNAS, PRKCI, TENT5C, PRDM1, ERBB4, CCNE1, BAP1, VEGFA, OGG1, UBE2T, FANCM, BCL11B, XRCC1, KAT6B, FANCA, SPOP, SMAD2, SS18, POLB, AXL, IGF1R, MTA1, SUZ12, PMS2, PTPN14, APC, XPC, BRIP1, KMT2A, PIK3R1, RNF8, CTNNB1, GLI2, PRKDC, H3-3A, SH2B3, GLI1, EPCAM, NFE2L2, PPP2R1A, CCND2, NF2, BARD1, KLF4, RASA1, U2AF1, RAD50, SBDS, FAN1, CDK6, NEIL2, CALR, NFKBIE, RHBDF2, ELOC, CDH4, STAT6, GLI3, CDKN2A, TSHR, DOCK8, SLX1B, SOX2, JAK3, DDB2, RAC1, CDK4, NRAS, MSH6, MYD88, ARHGEF12, BRD4, SMAD4, QKI, CASP8, AR, ERG, PIK3CA, CCND1, POT1, BRCA2, SMC3, CIITA, KLLN, DDB1, ENG, KDM6B, CCND3, JAK1, DAXX, ERBB3, CDK12, SOX9, EZH2, TSC1, MYBL1, RSPO3, FGFR2, NSD1, COL7A1, ETV4, NSD2, STK11, NF1, MITF, GBA1, PDGFRA, PIK3C2B, H3C2, MPL, AXIN2, SH2D1A, MBD4, FANCL, EXT2, FANCB, TERT, GNA11, FAH, FOXA1, ARID1B, BABAM2, CBFA2T3, RAD51D, ETV6, RAD52, AKT2, GALNT12, NPM1, ESR1, ERBB2, NKX3-1, PPARG, EED, AKT3, EME1, CREBBP, USP8, RPA1, RHEB, PTPN11, SDHAF2, TET2, TNFAIP3, SRSF2, PTEN, KIF1B, FOXL2, CBL, BRD3, SUFU, NFKBIA, CDKN1B, UROD, HFE, IL7R, TAL2, BRCC3, HELQ, KLF2, ARID1A, RAD51, REL, RINT1, SRY, TP53, STAT3, NTRK3, VHL, WT1, ABL1, KDM5C, FAT1, CBFB, RAD54B, CDKN2C, ZRSR2, DCLRE1C, TFE3, NSD3, NR0B1, IDH1, EGFR, TRAF3, XRCC4, ERCC1, H3C3, NOTCH2, ID3, ALK, CXCR4, MYCN, TET1, FGFR3, RSPO2, RUNX1, LMO2, KDR, CRKL, MUS81, DIS3L2, CSF3R, KIT, CDC73, MET, STAG2, EGLN1, ITK, LIG4, FAS, PBRM1, NOTCH3, CYLD, AURKA, NTRK1, MDM4, ROS1, XRCC2, XPO1, FANCD2, MLH1, PPM1D, CTCF, PRF1, NRG1, POLH, SOCS1, RHOH, KMT2D, MYC, SMARCB1, FGFR1, FLT4, XPA, MDM2, PTCH1, FBXW7, CIC, ARHGAP35, TSC2, MSH2, TRIM37, CARD11, EP300, NBN, NTHL1, SDHD, DICER1, KCNQ1, CBLB, BABAM1, ASXL1, CD274, FLCN, RIF1, TCF3, ERCC2, TOPBP1, NFKBIZ, HOXB13, SETD2, PDCD1LG2, SF3B1, CUX1, PRKN, PHOX2B, ABRAXAS1, RELA, SLC25A13, CDKN1C, DKC1, GATA2, B2M, GATA6, RAF1, BUB1B, TLX3, CTLA4, ERCC5, MAF, FLT3, EXT1, MAP2K4, JAZF1, XRCC3, RBM10, BCORL1, POLQ, MCL1, NEIL3, ZNF217, PDGFRB, DNMT3A, BCL2L12, MEF2B, FUS, MUTYH, FANCC, XRCC5, RIT1, SDHC, HMBS, CTNNA1, MEN1, PMS1, FANCF, TAL1, RARA, FANCI, MCM8, NKX2-1, MRE11, DMC1

Column: pone.0221288.s010.xlsx-SNV-Unnamed_6; pone.0221288.s010.xlsx-SNV-Unnamed_12
Caption: Reference Consortium, as described [28]. Mutation analysis for single nucleotide variants (SNV sheet in **S3 Table**)  Results of targeted exon sequencing in Primary Patient Cohort.(XLSX)  Click here for additional data file
Genes (92): FANCD2, ETV5, ERCC3, ERCC5, DDR2, SMARCB1, CHEK2, U2AF1, NRAS, CBL, GLI3, RAF1, BRIP1, SDHD, EZH2, AR, FANCC, PHF6, SUZ12, PAX5, MECOM, XPC, NOTCH1, ZNF708, CBLB, PTCH1, RUNX1, IKZF1, TCF7L1, SDHAF2, MSH6, KDM6A, WT1, ZNF217, ATM, H3-3A, TSC2, CDH1, GATA3, SMARCA4, KDR, ASXL1, GATA6, AURKB, BRCA2, ALK, SUFU, ERCC2, PIK3C2B, GNAS, SH2B3, MUTYH, SETD2, GLI1, BCORL1, SDHB, EGFR, SMC1A, KDM6B, RBL2, MYBL1, ARID1A, RARA, FBXW7, CDKN1B, FGFR4, EP300, ATRX, KIT, NF1, ARID1B, CDKN1C, PTPN11, APC, ESR1, FLT1, GLI2, INSRR, FANCF, MAP3K1, STAT6, FGFR3, ERBB2, XPO1, NFKBIZ, FANCE, PDGFRB, FGFR2, WRN, FANCA, JAK3, NOTCH2

Column: pone.0221288.s010.xlsx-INDEL-Unnamed_6; pone.0221288.s010.xlsx-INDEL-Unnamed_12
Genes (21): ATRX, CDKN1B, ASXL1, EP300, EZH2, ARID1B, GLI1, KDM6B, RAD21, NOTCH1, CDKN2A, PHF6, KRAS, BCORL1, ETV6, JAK3, FBXW7, KDM6A, CCND3, MPL, WT1
